Paper: PMC12123824
Source: Rummagene, which extracts columns of genes from supplementary tables. Genes are given as human symbols even where the study used another organism, and not in the table's order.

Column: 12964_2025_Article_2213.nxml-Table_2-Protein; 12964_2025_2213_MOESM1_ESM.docx-0-Protein
Genes (127): ACTL7A ACTN4 ADGB AKAP3 AKAP4 ARL3 AXDND1 CAMSAP1 CCDC146 CCDC178 CCDC181 CCDC183 CCDC34 CCDC38 CCDC39 CCDC40 CCDC42 CCDC87 CEP112 CEP128 CEP131 CEP135 CEP164 CEP170B CEP19 CEP250 CEP41 CEP70 CEP78 CEP83 CFAP119 CFAP251 CFAP43 CFAP44 CFAP46 CFAP47 CFAP52 CFAP53 CFAP58 CFAP61 CFAP65 CFAP69 CFAP70 CLIP1 CNTROB DLEC1 DNAAF1 DNAAF11 DNAAF19 DNAH1 DNAH10 DNAH11 DNAH12 DNAH17 DNAH2 DNAH3 DNAH5 DNAH6 DNAH7 DNAH8 DNAH9 DNALI1 DRC1 DRC2 DRC3 DRC9 DYNLL1 GGNBP2 GOPC HIPK4 HOOK1 HOOK2 HOOK3 IFT140 IFT172 IFT20 IFT88 IQCN KATNAL2 KATNB1 KIF27 KIF3A KIF3B LRRC23 LRRC46 LRRC4C LRRC56 LRRC69 LRRC8A MAP7 MEIG1 NUP210L PACRG PAFAH1B1 PFN3 PFN4 RSPH1 RSPH3 RSPH4A RSPH6A RSPH9 SEPTIN10 SEPTIN12 SEPTIN14 SPAG17 SPAG4 SPAG6 SPAST SPATA20 SPATC1L SPEF2 SPEM1 STK33 STK36 SUN1 SUN2 SUN3 SUN5 TENT5C TSGA10 TTC21A TTC29 TUBB4B TUBE1 UBE2B WDR19 WDR64
